Paper: PMC11239859
Source: Rummagene, which extracts columns of genes from supplementary tables. Genes are given as human symbols even where the study used another organism, and not in the table's order.

Column: 41598_2024_Article_66651.nxml-Table_1-Unnamed_0
Genes (9): GDF15 IL2 IL10 CRP IL6 ICAM1 IL17A C3 CD163
